Paper: PMC7352720
Gene lists read by software from the paper's tables and supplementary files (Rummagene). Names were converted to human gene symbols, whatever the organism studied; row order is not kept.

Column: ijms-21-04470-s001.xlsx-S1-Unnamed_6
Caption: Click here for additional data file
Genes (98): KLF6 PLEKHG5 NTRK1 CDH1 DAXX MTOR VHL AURKB CKS1B JAK3 BAP1 NOTCH2 MITF RNF213 APC NIN KMT2C CSF1R HNF1A PTCH1 ERG ITGB2 PER1 BIRC3 ARID1A AR CYP2C19 GATA1 RUNX1T1 KNL1 GDNF RET ADGRL3 FGFR3 NFKB2 NPM1 ATR ING4 TET2 PRKDC ERBB4 MEN1 ABL2 PALB2 TSHR TNK2 RPS6KA2 EPHA3 MLLT10 PTPRT MAP2K1 MET NOTCH1 FANCG FLT3 BCL2 BCL6 PMS1 UBR5 ESR1 FLT4 BCL9 EP400 BLM TFE3 FN1 NUP98 PRDM1 SMARCA4 TP53 RNASEL TNFAIP3 CDKN2A SMAD4 BCR EP300 KAT6B MSH6 CREBBP MYD88 KRAS KDM5C ATM ZNF521 SF3B1 PAX7 PIK3CG STK11 TSC2 COL1A1 KMT2A ARID2 CYP2D6 ATRX BIRC2 SOCS1 SMO FLI1

Column: ijms-21-04470-s001.xlsx-S8-Supplementary_Table_S8_Correlation_coefficient_between_miRNA_and_mRNAs_chosen_for_DIABLO_model
Caption: Click here for additional data file
Genes (29): FHL1 EOMES MS4A2 KCNE3 ANXA11 SLC6A15 IL32 SYTL2 FREM1 OSMR IL18BP SLC16A4 MYOM3 BLNK CSF2RA REST TSPO TPRG1 RESP18 YAP1 EFNA4 SLC38A11 CASP10 ARHGAP42 SLFN13 CDCA7L SERPINF2 FNTA ADGRG4
